Paper: PMC13672120
Source: Rummagene, which extracts columns of genes from supplementary tables. Genes are given as human symbols even where the study used another organism, and not in the table's order.

Column: 41551_2025_1542_MOESM5_ESM.xlsx-Fig_2_j-Unnamed_0
Genes (6): WT1 MAFB PPARGC1A SLC3A1 PODXL PDGFRA

Column: 41551_2025_1542_MOESM5_ESM.xlsx-Fig_2_m-Unnamed_0
Genes (9): NPHS1 RET PODXL PDGFRA GATA3 SLC3A1 WT1 MAFB KDR

Column: 41551_2025_1542_MOESM9_ESM.xlsx-Extended_data_Fig3c-Unnamed_0
Genes (6): SLC16A1 MAFB RET WT1 GATA3 PODXL
